Paper: PMC7659004
Source: Rummagene, which extracts columns of genes from supplementary tables. Genes are given as human symbols even where the study used another organism, and not in the table's order.

Column: 41419_2020_3182_MOESM3_ESM.xlsx-total_RNA-NeatSeq_Flow_DeSeq2_module_Results; 41419_2020_3182_MOESM3_ESM.xlsx-total_RNA-Unnamed_6
Caption: We then identified transcripts whose translation is selectively influenced by 4EBP**1**  Supplementary Table 1
Genes (21): ARLN, ASL, CELF2, CELF5, CITED1, EEF2, EIF4EBP1, ELAVL1, FIS1, GADD45G, GLYCTK, MAP7D2, MARF1, MFAP1, MOK, PLEKHB2, PRR13, RAB13, SGSM1, TNFRSF10D, TOMM6

Column: 41419_2020_3182_MOESM3_ESM.xlsx-total_RNA-Unnamed_8
Caption: We then identified transcripts whose translation is selectively influenced by 4EBP**1**  Supplementary Table 1
Genes (22): ARLN, ASL, CELF2, CELF5, CITED1, EEF2, EIF4EBP1, ELAVL1, FIS1, GADD45G, GLYCTK, MAP7D2, MARF1, MFAP1, MOK, MT-CO2, PLEKHB2, PRR13, RAB13, SGSM1, TNFRSF10D, TOMM6

Column: 41419_2020_3182_MOESM3_ESM.xlsx-TE-NeatSeq_Flow_DeSeq2_module_Results; 41419_2020_3182_MOESM3_ESM.xlsx-TE-Unnamed_8
Caption: We then identified transcripts whose translation is selectively influenced by 4EBP**1**  Supplementary Table 1
Genes (859): AAMDC, AAMP, ABCD4, ABT1, ACADVL, ACE, ACLY, ACOX1, ACSL4, ACSS1, ADAMTS2, ADCY9, ADGRL1, AK9, AKT1, ALDH1L1, AMOT, ANKHD1, ANKRD26, AP2A1, AP2S1, AP4M1, APAF1, APOF, APRT, ARFRP1, ARHGEF12, ARID3A, ARL10, ARL6IP4, ARMH4, ARPC1B, ARPC4, ARPC5L, ARPIN, ASAP1, ASF1B, ASH1L, ASPNAT, ASXL3, ATG16L2, ATP5MC1, ATP5MC2, ATP5MF, ATP5MK, ATRX, ATXN10, ATXN2, ATXN7, ATXN7L3, AXIN1, B4GALT7, BACC1, BAP1, BAX, BBX, BCAP31, BCL2L12, BCL2L2-PABPN1, BIRC6, BLM, BLVRB, BMS1, BPTF, BRD9, BRIP1, BRSK2, BSG, BTBD3, BUB1, BUD23, C1orf122, C5orf63, C6orf47, C8orf82, CACNA1A, CACNA1H, CACUL1, CALM3, CAND1, CAVIN1, CBX1, CBX5, CBX7, CC2D1A, CCAR1, CCDC12, CCDC28B, CCDC66, CCDC80, CCNB1, CCND3, CCSER2, CCT5, CCT8, CD151, CD2AP, CD36, CD63, CD99, CDC37, CDH23, CDK5, CDKN1A, CDKN3, CDR2L, CDYL, CENPV, CFAP410, CFL1, CHD1, CHD2, CHD3, CHD6, CHML, CHMP1A, CHMP2A, CHURC1, CIAO2B, CIC, CINP, CIRBP, CITED1, CKAP2, CKB, CLEC11A, CLN6, CLTB, CLTC, CLU, CNOT11, COIL, COLGALT1, COMMD4, COMT, COPS4, COPS6, COX5B, COX7B, COX8A, CPNE2, CPSF3, CRABP2, CRCP, CREB5, CREBRF, CRELD1, CRELD2, CRLF1, CROCC, CSTF2T, CTBP1, CTNNB1, D2HGDH, DACH1, DAPK3, DAZAP1, DCAF6, DCAKD, DDAH2, DDB1, DDIT4, DDRGK1, DDX10, DDX17, DDX54, DFFA, DGCR2, DGCR8, DHRS4, DHRS4L2, DHX15, DIAPH3, DIS3, DLD, DMAP1, DMBX1, DNAJA1, DNAJB2, DNAJC16, DNAJC17, DNAJC3, DNLZ, DNPH1, DNTTIP2, DOCK4, DOHH, DRC8, DSG2, DSG3, DYNC1H1, DYNC2H1, DYNC2I1, DYNLL2, ECHS1, ECT2, EDF1, EEF1B2, EFHD2, EIF2S3, EIF3A, EIF3F, EIF3H, EIF3I, EIF3L, EIF4A2, EIF4B, EIF4E2, EIF5A, ELP1, ELP2, EMC2, EMD, EMP3, EPRS1, EPS8L1, ERC1, ESRRA, ETFB, ETFBKMT, ETHE1, EXOC8, EXOSC10, EXOSC5, EXTL3, FADD, FAM219B, FAM50A, FANCE, FANCI, FASTKD1, FAT1, FBXL19, FBXO2, FBXW4, FBXW7, FIBP, FKBP1A, FKBP2, FKBP8, FN1, FNBP4, FTH1, FTL, FUT8, GABARAPL1, GAPVD1, GART, GAS6, GATAD2A, GDI2, GFM1, GGNBP2, GIGYF2, GIN1, GJA1, GLG1, GMPPA, GMPPB, GMPS, GNAI2, GON4L, GPAT4, GPATCH8, GPRASP2, GPT2, GRPEL1, GSTP1, GSTZ1, GTF2I, H2AX, HAGH, HBP1, HDAC10, HDHD5, HECTD1, HERC1, HIC2, HIF1AN, HIGD1A, HINT2, HJURP, HMGA1, HNRNPAB, HNRNPH1, HNRNPH2, HNRNPK, HNRNPR, HNRNPU, HNRNPUL1, HOGA1, HPS5, HSD17B10, HSF2, HSP90AA1, HSPA4, HSPA5, HSPA8, HSPD1, HSPH1, HUWE1, HYAL2, IDE, IDH3B, IDS, IFT140, IFT88, IGF2R, IMMT, IMP3, INAFM1, INPPL1, INTS12, INTS3, IPO5, IPO7, IPO8, IQCE, IREB2, ISY1, ITGA2B, ITGA3, ITGB3BP, ITM2C, ITPA, JOSD1, JPT1, JUP, KAT8, KBTBD3, KBTBD6, KCNJ6, KEAP1, KHDRBS1, KIAA2013, KIF15, KIF1B, KIF1C, KIF21A, KIF5B, KIF9, KIFC3, KMT2C, KMT2D, KPNA1, KPNA2, KPNB1, KREMEN1, LAGE3, LAIR1, LAMTOR2, LARP4, LDHB, LDLRAP1, LLGL1, LMAN2, LMNA, LMOD3, LNPEP, LNPK, LPCAT4, LPIN1, LRPPRC, LRRC45, LRRN4CL, LSM10, LSM3, LSM4, LSM5, LTA4H, LTN1, LY6E, LYPLA2, MAFG, MAFK, MAN1A2, MAN2B1, MAPK6, MAPKAPK2, MARCHF6, MARCHF7, MAT2A, MATR3, MBD5, MBOAT7, MCM10, MCM3, MCM6, MCMBP, MDC1, MDK, MDN1, MEA1, MED31, MEGF8, MEIS3, METAP1, METAP2, METTL15, MFAP1, MGLL, MIA3, MIF, MKI67, MKNK2, MLEC, MLF2, MPG, MPV17L2, MRAS, MROH8, MRPL14, MRPL16, MRPL23, MRPL52, MRPS16, MRPS25, MRPS26, MRPS34, MSH3, MTA1, MTHFD1, MTMR14, MTMR6, MYDGF, MYH10, MYH9, MYL11, MYO6, NAAA, NBR1, NCAPG, NCBP1, NCKAP1, NCOA1, NCOR1, NCS1, NDST1, NDUFA7, NDUFAF3, NDUFAF8, NDUFB11, NDUFB8, NDUFS6, NDUFS8, NEDD8, NEIL1, NFIL3, NFKBIB, NID1, NKD2, NKIRAS2, NKTR, NMD3, NMT1, NOC3L, NONO, NOP16, NOP56, NOP58, NPAT, NPEPPS, NPLOC4, NPTX1, NQO2, NSMCE1, NT5C, NUBP1, NUCLEOLIN, NUDT1, NUDT16, NUDT16L1, NUP107, NUP133, NUP153, NUP155, OAZ1, OBI1, ORMDL3, OTUD6A, P2RX4, PABPC1, PACSIN3, PAK1, PALS2, PCDH11Y, PCDH9, PCNX3, PCSK7, PDAP1, PDCD11, PDCD6IP, PDPK1, PDXDC1, PEBP1, PEF1, PEMT, PEX11G, PEX26, PFDN1, PFDN5, PFN1, PGAP1, PGAP3, PGK1, PGLS, PGP, PHKB, PHKG2, PI4KB, PIDD1, PIGK, PIH1D1, PIK3R2, PIM3, PIN1, PINK1, PJA1, PJA2, PKD2L2, PLEKHD1, PLS3, PLSCR3, PMVK, PNN, PNPT1, PODXL2, POLA1, POLE, POLR1F, POLR2B, POLR2E, POLR2G, POLR2K, POLR3B, POMP, POMT1, PPCDC, PPCS, PPIA, PPM1D, PPP1R13L, PPP2R3A, PPP4C, PPT2, PRDM2, PRDX1, PRELP, PRKACA, PRKCZ, PRNP, PRRC2C, PRXL2B, PSKH1, PSMB3, PSMD1, PSMD6, PSMD8, PSMD9, PSPC1, PTCD3, PUM3, PUS1, PXYLP1, QSER1, RAB11A, RAB11FIP4, RAB13, RAB1B, RAB24, RAB27A, RAB35, RABGGTB, RACGAP1, RAD18, RAPGEF1, RARS2, RASSF1, RBIS, RBM33, RBMXL1, RCC1L, RDM1, RELL1, RENBP, RFC1, RFXANK, RHBDD2, RHOC, RICTOR, RIF1, RIMS2, RIOK3, RLF, RMP64, RNF139, RNF145, RNF166, RNF20, RNF222, RNGTT, ROCK2, ROGDI, ROMO1, RPL15, RPL17, RPL21, RPL22L1, RPL26, RPL31, RPL37, RPL39, RPL4, RPL41, RPL5, RPL7, RPL9, RPLP0, RPRD1B, RPRM, RPRML, RPS14, RPS23, RPS24, RPS25, RPS27, RPS27A, RPS28, RPS3A, RPS4X, RPSA, RPUSD3, RRP12, RRP15, RSBN1L, RSF1, RSL1D1, RTCB, RTL8A, RUNX1T1, SAFB2, SALL1, SAMD1, SAMTOR, SASS6, SBF2, SCAMP2, SCAP, SCAPER, SCN11A, SCYL1, SDR39U1, SEC23B, SEC24B, SELENOW, SEMA4C, SEPTIN5, SERINC2, SETD9, SF3A2, SF3B1, SFI1, SFPQ, SGK3, SGSM1, SGSM3, SH3BP5L, SHCBP1, SHKBP1, SHLD2, SIGMAR1, SKA2, SLC14A2, SLC15A2, SLC25A1, SLC25A18, SLC25A4, SLC35B1, SLC35E2B, SLC38A2, SLC39A1, SLC39A3, SLC39A7, SLC5A3, SLC68A1, SLC75A1, SLC7A5, SLC9A1, SLC9A7, SLF2, SLIT1, SLK, SLTM, SLX9, SMAP2, SMARCA2, SMARCA5, SMARCAD1, SMG5, SNF8, SNRNP200, SNRPC, SNW1, SNX17, SOD1, SPAG7, SPAG9, SPC24, SPIB, SPINT2, SRCAP, SREBF1, SREBF2, SRF, SRRM1, SSNA1, STAT1, STC2, STK25, STK32C, STX4, SULT1A3, SUZ12, SWI5, SYAP1, TAF7, TAFAZZIN, TAPBP, TASP1, TBC1D12, TBC1D15, TBC1D4, TBCB, TBKBP1, TBX2, TBXAS1, TEX14, TEX264, TFRC, THADA, THOC2, TIMM13, TIMM22, TIMM29, TIMM8B, TLCD2, TMBIM6, TMCO1, TMED9, TMEM101, TMEM109, TMEM120A, TMEM179B, TMEM183A, TMEM186, TMEM198, TMEM205, TMEM258, TMEM39B, TMEM59L, TMEM63B, TMEM91, TMSB15A, TNFRSF12A, TNNT1, TOMM40, TOMM5, TOMM70, TOP1, TOP2A, TOP2B, TOR3A, TP53BP1, TPI1, TPRA1, TPRN, TPT1, TPTEP2-CSNK1E, TRA2A, TRIB1, TRIM24, TRIOBP, TRIP12, TRMT10C, TRMU, TSC22D4, TSNAX, TSR2, TTC39B, TUBGCP5, TVP23C, TXLNG, TXNL4A, U2SURP, UBA6, UBALD2, UBAP2, UBC, UBE2G2, UBE2Q2, UBL7, UBQLN2, ULK3, UQCRC2, URM1, USP14, USP24, USP33, USP48, USP9X, UTP14C, VAMP3, VASH2, VAT1, VDR, VOPP1, VPS25, VPS4A, VPS8, VTI1B, WDHD1, WDR83OS, WHR1, WNK3, XPO1, XRCC5, XRN1, XRN2, YIPF2, YJU2, YKT6, YTHDF2, YTHDF3, YY1AP1, ZBTB11, ZBTB25, ZC3H13, ZFAND2B, ZFR, ZNF106, ZNF148, ZNF207, ZNF264, ZNF274, ZNF385D, ZNF428, ZNF461, ZNF506, ZNF592, ZNF618, ZNF638, ZNF665, ZNF711, ZNF721, ZNF768, ZNF827, ZNG1C, ZNRF1, ZWILCH

Column: 41419_2020_3182_MOESM3_ESM.xlsx-TE-Unnamed_10
Caption: We then identified transcripts whose translation is selectively influenced by 4EBP**1**  Supplementary Table 1
Genes (869): AAMDC, AAMP, ABCD4, ABT1, ACADVL, ACE, ACLY, ACOX1, ACSL4, ACSS1, ADAMTS2, ADCY9, ADGRL1, AK9, AKT1, ALDH1L1, AMOT, ANKHD1, ANKRD26, AP2A1, AP2S1, AP4M1, APAF1, APOF, APRT, ARFRP1, ARHGEF12, ARID3A, ARL10, ARL6IP4, ARMH4, ARPC1B, ARPC4, ARPC5L, ARPIN, ASAP1, ASF1B, ASH1L, ASPNAT, ASXL3, ATG16L2, ATP5MC1, ATP5MC2, ATP5MF, ATP5MK, ATRX, ATXN10, ATXN2, ATXN7, ATXN7L3, AXIN1, B4GALT7, BACC1, BAP1, BAX, BBX, BCAP31, BCL2L12, BCL2L2-PABPN1, BIRC6, BLM, BLVRB, BMS1, BPTF, BRD9, BRIP1, BRSK2, BSG, BTBD3, BUB1, BUD23, C1orf122, C5orf63, C6orf47, C8orf82, CACNA1A, CACNA1H, CACUL1, CALM3, CAND1, CAVIN1, CBX1, CBX5, CBX7, CC2D1A, CCAR1, CCDC12, CCDC28B, CCDC66, CCDC80, CCNB1, CCND3, CCSER2, CCT5, CCT8, CD151, CD2AP, CD36, CD63, CD99, CDC37, CDH23, CDK5, CDKN1A, CDKN3, CDR2L, CDYL, CENPV, CFAP410, CFL1, CHD1, CHD2, CHD3, CHD6, CHML, CHMP1A, CHMP2A, CHURC1, CIAO2B, CIC, CINP, CIRBP, CITED1, CKAP2, CKB, CLEC11A, CLN6, CLTB, CLTC, CLU, CNOT11, COIL, COLGALT1, COMMD4, COMT, COPS4, COPS6, COX5B, COX7B, COX8A, CPNE2, CPSF3, CRABP2, CRCP, CREB5, CREBRF, CRELD1, CRELD2, CRLF1, CROCC, CSTF2T, CTBP1, CTNNB1, D2HGDH, DACH1, DAPK3, DAZAP1, DCAF6, DCAKD, DDAH2, DDB1, DDIT4, DDRGK1, DDX10, DDX17, DDX54, DFFA, DGCR2, DGCR8, DHRS4, DHRS4L2, DHX15, DIAPH3, DIS3, DLD, DMAP1, DMBX1, DNAJA1, DNAJB2, DNAJC16, DNAJC17, DNAJC3, DNLZ, DNPH1, DNTTIP2, DOCK4, DOHH, DRC8, DSG2, DSG3, DYNC1H1, DYNC2H1, DYNC2I1, DYNLL2, ECHS1, ECT2, EDF1, EEF1B2, EFHD2, EIF2S3, EIF3A, EIF3F, EIF3H, EIF3I, EIF3L, EIF4A2, EIF4B, EIF4E2, EIF5A, ELP1, ELP2, EMC2, EMD, EMP3, EPRS1, EPS8L1, ERC1, ESRRA, ETFB, ETFBKMT, ETHE1, EXOC8, EXOSC10, EXOSC5, EXTL3, FADD, FAM219B, FAM50A, FANCE, FANCI, FASTKD1, FAT1, FBXL19, FBXO2, FBXW4, FBXW7, FIBP, FKBP1A, FKBP2, FKBP8, FN1, FNBP4, FTH1, FTL, FUT8, GABARAPL1, GAPVD1, GART, GAS6, GATAD2A, GDI2, GFM1, GGNBP2, GIGYF2, GIN1, GJA1, GLG1, GMPPA, GMPPB, GMPS, GNAI2, GON4L, GPAT4, GPATCH8, GPRASP2, GPT2, GRPEL1, GSTP1, GSTZ1, GTF2I, H2AX, HAGH, HBP1, HDAC10, HDHD5, HECTD1, HERC1, HIC2, HIF1AN, HIGD1A, HINT2, HJURP, HMGA1, HNRNPAB, HNRNPH1, HNRNPH2, HNRNPK, HNRNPR, HNRNPU, HNRNPUL1, HOGA1, HPS5, HSD17B10, HSF2, HSP90AA1, HSPA4, HSPA5, HSPA8, HSPD1, HSPH1, HUWE1, HYAL2, IDE, IDH3B, IDS, IFT140, IFT88, IGF2R, IMMT, IMP3, INAFM1, INPPL1, INTS12, INTS3, IPO5, IPO7, IPO8, IQCE, IREB2, ISY1, ITGA2B, ITGA3, ITGB3BP, ITM2C, ITPA, JOSD1, JPT1, JUP, KAT8, KBTBD3, KBTBD6, KCNJ6, KEAP1, KHDRBS1, KIAA2013, KIF15, KIF1B, KIF1C, KIF21A, KIF5B, KIF9, KIFC3, KMT2C, KMT2D, KPNA1, KPNA2, KPNB1, KREMEN1, LAGE3, LAIR1, LAMTOR2, LARP4, LDHB, LDLRAP1, LLGL1, LMAN2, LMNA, LMOD3, LNPEP, LNPK, LPCAT4, LPIN1, LRPPRC, LRRC45, LRRN4CL, LSM10, LSM3, LSM4, LSM5, LTA4H, LTN1, LY6E, LYPLA2, MAFG, MAFK, MAN1A2, MAN2B1, MAPK6, MAPKAPK2, MARCHF6, MARCHF7, MAT2A, MATR3, MBD5, MBOAT7, MCM10, MCM3, MCM6, MCMBP, MDC1, MDK, MDN1, MEA1, MED31, MEGF8, MEIS3, METAP1, METAP2, METTL15, MFAP1, MGLL, MIA3, MIF, MKI67, MKNK2, MLEC, MLF2, MPG, MPV17L2, MRAS, MROH8, MRPL14, MRPL16, MRPL23, MRPL52, MRPS16, MRPS25, MRPS26, MRPS34, MSH3, MT-ATP6, MT-ATP8, MT-CO1, MT-CO2, MT-CO3, MT-CYB, MT-ND1, MT-ND2, MT-ND3, MT-ND4, MT-ND4L, MT-ND5, MT-ND6, MTA1, MTHFD1, MTMR14, MTMR6, MYDGF, MYH10, MYH9, MYL11, MYO6, NAAA, NBR1, NCAPG, NCBP1, NCKAP1, NCOA1, NCOR1, NCS1, NDST1, NDUFA7, NDUFAF3, NDUFAF8, NDUFB11, NDUFB8, NDUFS6, NDUFS8, NEDD8, NEIL1, NFIL3, NFKBIB, NID1, NKD2, NKIRAS2, NKTR, NMD3, NMT1, NOC3L, NONO, NOP16, NOP56, NOP58, NPAT, NPEPPS, NPLOC4, NPTX1, NQO2, NSMCE1, NT5C, NUBP1, NUCLEOLIN, NUDT1, NUDT16, NUDT16L1, NUP107, NUP133, NUP153, NUP155, OAZ1, OBI1, ORMDL3, OTUD6A, P2RX4, PABPC1, PACSIN3, PAK1, PCDH11Y, PCDH9, PCNX3, PCSK7, PDAP1, PDCD11, PDCD6IP, PDPK1, PDXDC1, PEBP1, PEF1, PEMT, PEX11G, PEX26, PFDN1, PFDN5, PFN1, PGAP1, PGAP3, PGK1, PGLS, PGP, PHKB, PHKG2, PI4KB, PIDD1, PIGK, PIH1D1, PIK3R2, PIM3, PIN1, PINK1, PJA1, PJA2, PKD2L2, PLEKHD1, PLS3, PLSCR3, PMVK, PNN, PNPT1, PODXL2, POLA1, POLE, POLR1F, POLR2B, POLR2E, POLR2G, POLR2K, POLR3B, POMP, POMT1, PPCDC, PPCS, PPIA, PPM1D, PPP1R13L, PPP2R3A, PPP4C, PPT2, PRDM2, PRDX1, PRELP, PRKACA, PRKCZ, PRNP, PRRC2C, PRXL2B, PSKH1, PSMB3, PSMD1, PSMD6, PSMD8, PSMD9, PSPC1, PTCD3, PUM3, PUS1, PXYLP1, QSER1, RAB11A, RAB11FIP4, RAB13, RAB1B, RAB24, RAB27A, RAB35, RABGGTB, RACGAP1, RAD18, RAPGEF1, RARS2, RASSF1, RBIS, RBM33, RBMXL1, RCC1L, RDM1, RELL1, RENBP, RFC1, RFXANK, RHBDD2, RHOC, RICTOR, RIF1, RIMS2, RIOK3, RLF, RMP64, RNF139, RNF145, RNF166, RNF20, RNF222, RNGTT, ROCK2, ROGDI, ROMO1, RPL15, RPL17, RPL21, RPL22L1, RPL26, RPL31, RPL37, RPL39, RPL4, RPL41, RPL5, RPL7, RPL9, RPLP0, RPRD1B, RPRM, RPRML, RPS14, RPS23, RPS24, RPS25, RPS27, RPS27A, RPS28, RPS3A, RPS4X, RPSA, RPUSD3, RRP12, RRP15, RSBN1L, RSF1, RSL1D1, RTCB, RTL8A, RUNX1T1, SAFB2, SALL1, SAMD1, SAMTOR, SASS6, SBF2, SCAMP2, SCAP, SCAPER, SCN11A, SCYL1, SDR39U1, SEC23B, SEC24B, SELENOW, SEMA4C, SEPTIN5, SERINC2, SETD9, SF3A2, SF3B1, SFI1, SFPQ, SGK3, SGSM1, SGSM3, SH3BP5L, SHCBP1, SHKBP1, SHLD2, SIGMAR1, SKA2, SLC14A2, SLC15A2, SLC25A1, SLC25A18, SLC25A4, SLC35B1, SLC35E2B, SLC38A2, SLC39A1, SLC39A3, SLC39A7, SLC5A3, SLC68A1, SLC75A1, SLC7A5, SLC9A1, SLC9A7, SLF2, SLIT1, SLK, SLTM, SLX9, SMAP2, SMARCA2, SMARCA5, SMARCAD1, SMG5, SNF8, SNRNP200, SNRPC, SNW1, SNX17, SOD1, SPAG7, SPAG9, SPC24, SPIB, SPINT2, SRCAP, SREBF1, SREBF2, SRF, SRRM1, SSNA1, STAT1, STC2, STK25, STK32C, STX4, SULT1A3, SUZ12, SWI5, SYAP1, TAF7, TAPBP, TASP1, TBC1D12, TBC1D15, TBC1D4, TBCB, TBKBP1, TBX2, TBXAS1, TEX14, TEX264, TFRC, THADA, THOC2, TIMM13, TIMM22, TIMM29, TIMM8B, TLCD2, TMBIM6, TMCO1, TMED9, TMEM101, TMEM109, TMEM120A, TMEM179B, TMEM183A, TMEM186, TMEM198, TMEM205, TMEM258, TMEM39B, TMEM59L, TMEM63B, TMEM91, TMSB15A, TNFRSF12A, TNNT1, TOMM40, TOMM5, TOMM70, TOP1, TOP2A, TOP2B, TOR3A, TP53BP1, TPI1, TPRA1, TPRN, TPT1, TPTEP2-CSNK1E, TRA2A, TRIB1, TRIM24, TRIOBP, TRIP12, TRMT10C, TRMU, TSC22D4, TSNAX, TSR2, TTC39B, TUBGCP5, TVP23C, TXLNG, TXNL4A, U2SURP, UBA6, UBALD2, UBAP2, UBC, UBE2G2, UBE2Q2, UBL7, UBQLN2, ULK3, UQCRC2, URM1, USP14, USP24, USP33, USP48, USP9X, UTP14C, VAMP3, VASH2, VAT1, VDR, VOPP1, VPS25, VPS4A, VPS8, VTI1B, WDHD1, WDR83OS, WHR1, WNK3, XPO1, XRCC5, XRN1, XRN2, YIPF2, YJU2, YKT6, YTHDF2, YTHDF3, YY1AP1, ZBTB11, ZBTB25, ZC3H13, ZFAND2B, ZFR, ZNF106, ZNF148, ZNF207, ZNF264, ZNF274, ZNF385D, ZNF428, ZNF461, ZNF506, ZNF592, ZNF618, ZNF638, ZNF665, ZNF711, ZNF721, ZNF768, ZNF827, ZNRF1, ZWILCH
